Paper: PMC6606599 (part 2 of 5)
Source: Rummagene, which extracts columns of genes from supplementary tables. Genes are given as human symbols even where the study used another organism, and not in the table's order.

Column: 41598_2019_45777_MOESM4_ESM.xlsx-SA_VA_Whole_RNA_Seq-Table_S3_SAvsVA_Differentially_expressed_genes_Whole_RNA-seq
Caption: 1,582 down and 1,361 up in matched SA compared with VA (Supplementary Tables S2, **S3**)  Supplementary_Table S3
Genes (1977): A2M AAMDC ABAT ABCA10 ABCA5 ABCA6 ABCA8 ABCA9 ABCB1 ABCC5 ABCC9 ABCD2 ABCD4 ABHD4 ABI2 ABLIM3 ABTB1 ACE ACO1 ACO2 ACOT11 ACOT13 ACOX1 ACSF2 ACSL4 ACSL5 ACSS1 ACVRL1 ADA2 ADAM12 ADAM19 ADAM33 ADAMTS16 ADAMTS2 ADAMTSL3 ADAMTSL4 ADAP2 ADCY1 ADCY2 ADCY3 ADCYAP1R1 ADD3 ADGRB3 ADGRD1 ADGRG2 ADGRG6 ADGRL1 ADGRL3 ADK ADRA2A AEBP1 AFAP1L2 AFF2 AFF3 AGA AGFG1 AGPAT4 AGPS AGRN AGT AHCYL2 AHNAK2 AIF1 AIG1 AK4 AKAP1 AKAP6 AKIRIN1 AKR1C1 AKR1C2 AKR1C3 AKT3 ALAD ALAS1 ALDH1A1 ALDH1A2 ALDH1L1 ALDH3A2 ALDH9A1 ALDOC ALK ALOX15 ALOX5 ALOX5AP ALPK3 ALX1 AMOT AMOTL2 AMT ANGPT1 ANGPTL2 ANGPTL4 ANGPTL7 ANGPTL8 ANK2 ANKRD13B ANKRD24 ANKRD29 ANKRD30A ANKRD40 ANKS1A ANKZF1 ANO1 ANOS1 ANTXR1 ANXA1 ANXA11 ANXA2 ANXA2R ANXA3 ANXA5 ANXA7 AOAH AOX1 AP1G2 APCDD1 APLNR APOB APOBEC3C APOD APOL1 APOL3 APP AQP1 AQP9 AR ARAP1 ARAP2 ARAP3 ARF4 ARFGEF3 ARHGAP15 ARHGAP18 ARHGAP20 ARHGAP21 ARHGAP24 ARHGAP25 ARHGAP30 ARHGAP32 ARHGAP4 ARHGAP44 ARHGAP45 ARHGAP6 ARHGDIB ARHGDIG ARHGEF1 ARHGEF25 ARHGEF4 ARL2BP ARL5B ARMC9 ARMCX4 ARNT2 ARPP19 ARRB2 ARRDC2 ARRDC4 ASAH1 ASAP3 ASPH ASPN ASPNAT ATF3 ATG16L2 ATL3 ATN1 ATOH8 ATP10A ATP10D ATP11A ATP13A3 ATP1A1 ATP1B1 ATP2B1 ATP2B4 ATP5MC2 ATP7B ATP8A1 ATP8B2 ATP8B4 ATR ATRNL1 ATXN2L AXIN2 AZGP1 B3GALNT1 B3GNT9 B4GALT2 B4GALT5 BAALC BAIAP2 BANK1 BAZ2B BBOX1 BCAM BCAP29 BCAR3 BCAT1 BCHE BCL2 BCL7B BDH1 BGN BHLHE40 BHMT2 BICC1 BICDL1 BIN2 BLM BMF BMP2 BMPER BNC1 BNIP3L BOC BPHL BPNT2 BRD2 BST2 BTD BTF3L4 BTK BTN3A1 BTN3A2 BTNL9 BZW2 C11orf24 C14orf39 C18orf54 C1QA C1QB C1QC C1R C1orf162 C1orf21 C1orf226 C2 C2CD5 C2orf69 C3 C3AR1 C3orf52 C5AR1 C6 C6orf120 C7 CA3 CACNA1C CAD CADPS2 CALB2 CALHM2 CALHM5 CALM1 CALML4 CALU CAND2 CAP2 CAPZA2 CARD10 CARNS1 CARS1 CASP10 CASP3 CASQ2 CAST CATSPER2 CAV1 CAV2 CBS CBX7 CCBE1 CCDC102B CCDC107 CCDC141 CCDC170 CCDC3 CCDC57 CCDC69 CCDC71L CCDC85C CCDC88B CCL21 CCL28 CCN1 CCN5 CCNB1IP1 CCND1 CCND2 CCND3 CCPG1 CCR1 CD109 CD14 CD163 CD163L1 CD200R1 CD209 CD28 CD320 CD33 CD34 CD38 CD4 CD46 CD53 CD74 CD84 CD86 CDC14A CDC14B CDC27 CDC42 CDC42EP3 CDC42EP4 CDC50B CDCA7L CDH11 CDH13 CDH23 CDK10 CDK5RAP3 CDKN1A CDKN2B CDKN2C CDV3 CDYL2 CEACAM1 CEBPB CEBPD CEBPG CELSR2 CEMIP2 CERT1 CES1 CFAP69 CFH CFI CGN CGNL1 CHCHD10 CHD1 CHD3 CHI3L1 CHI3L2 CHIC1 CHL1 CHMP1B CHMP2B CHMP3 CHODL CHRDL1 CHST15 CHUK CHURC1 CIBAR1 CIDEA CIITA CISH CKMT2 CLCA2 CLDN1 CLDN15 CLEC10A CLEC7A CLIC5 CLIP1 CLIP2 CLMP CLPTM1L CLSTN1 CLSTN2 CLSTN3 CLU CMKLR1 CMTM6 CMYA5 CNN3 CNR1 CNTN4 CNTNAP1 CNTRL COL14A1 COL15A1 COL1A1 COL1A2 COL21A1 COL24A1 COL27A1 COL3A1 COL4A5 COL5A2 COL6A6 COL8A1 COLEC12 COPB2 COPRS CORO1A CORO1C COTL1 COX4I1 CPA4 CPM CPNE2 CPSF1 CPT1A CPVL CPXM1 CPXM2 CR1 CRB2 CREB3L2 CREB5 CRIM1 CRISPLD2 CRK CRY2 CRYAB CSF1R CSF2RB CSF3R CSGALNACT1 CSRNP3 CSRP1 CSTA CSTB CTIF CTNNAL1 CTSC CTSH CTSS CUL9 CXADR CXCL12 CXCL16 CXCL3 CXCR4 CXXC4 CYB5R3 CYBB CYFIP2 CYGB CYP1B1 CYP27A1 CYRIB CYSTM1 CYTH4 CYTIP CYYR1 D2HGDH DAAM1 DAB2IP DAPK1 DCHS1 DCN DCUN1D1 DCUN1D3 DCUN1D5 DDI2 DDIT4 DDO DDR2 DDX11 DDX60 DDX60L DEFB132 DEGS1 DENND11 DENND2A DENND2B DENND4B DEPTOR DGKA DGKH DGKI DHCR24 DHDDS DIAPH1 DIP2A DIPK2B DIS3 DISC1 DISP1 DIXDC1 DKK2 DLAT DLG3 DLG4 DLL1 DLL4 DMD DMGDH DMRT2 DMRT3 DMTN DNAH1 DNAH9 DNAJA1 DNAJA2 DNAJB9 DNAJC15 DNHD1 DNM1 DNMT1 DOCK10 DOCK2 DOCK4 DOCK5 DOCK7 DOCK9 DOK2 DOK4 DOK5 DPH3 DPP4 DPY19L2 DPYSL3 DRAM1 DSC3 DSP DST DTX3 DUSP22 DUSP3 DUSP4 DUSP6 DYNLL1 DYNLL2 DYNLT3 DYSF DZIP1 DZIP1L EBF2 EBF3 ECM2 ECSCR EDA EDIL3 EEA1 EEF1D EEF2K EFEMP1 EFHC1 EFHD1 EFNA1 EFS EGFL7 EHBP1 EHBP1L1 EIF2S1 EIF2S2 EIF4A1 ELAPOR2 ELF4 ELMO1 ELN ELOC ELOVL1 ELOVL5 ELOVL6 EMB EMCN EMILIN2 EML5 EMP2 EMP3 ENC1 ENG ENGASE ENOX1 ENPEP ENPP1 ENPP2 ENTPD1 EOGT EPB41L1 EPB41L3 EPB41L4B EPCIP EPDR1 EPHA2 EPHA3 EPHB2 EPHB4 EPOR EPS8L2 EPSTI1 ERBB4 ERI1 ESR2 ETF1 ETV1 ETV5 EVI2B EXOC5 EYA2 EZR F13A1 FABP5 FADS3 FAIM FAM110C FAM111A FAM114A1 FAM13C FAM171B FAM177A1 FAM193B FAM20A FAM217B FAM53C FAS FAT1 FAT2 FAT3 FAU FBLN1 FBLN2 FBXO32 FBXW7 FCER1G FCGR2A FCGR2B FCGR3A FCGRT FCHSD1 FCHSD2 FERMT3 FES FFAR2 FGD2 FGD5 FGF13 FGF2 FGF9 FGFR1 FGL2 FHL1 FHL5 FHOD1 FILIP1 FILIP1L FKBP10 FKBP14 FKBP4 FLI1 FLNC FLRT3 FLT1 FLT4 FMN1 FMNL3 FMOD FN1 FOLR2 FOS FOSB FOSL2 FOXN2 FPR3 FRAS1 FREM1 FRMD4B FRRS1 FSCN1 FSTL3 FUCA1 FXYD5 FXYD6 FYB1 FZD3 FZD7 GADD45A GALNT1 GALNT13 GALNT18 GAN GARNL3 GAS6 GAS7 GASK1B GATA2 GBE1 GBGT1 GBP3 GBP4 GCC1 GCLM GCNT1 GDE1 GFPT2 GFRA1 GGH GGT5 GGTA1 GIMAP1 GIMAP2 GIMAP4 GIMAP5 GIMAP6 GIMAP7 GIMAP8 GIPC1 GIPC2 GJA1 GJC1 GLI3 GLIPR1 GLIPR2 GLIS3 GLRX GLYAT GLYCTK GMFB GMFG GMIP GNAL GNG12 GNG2 GNL3 GNS GOLGA5 GOLGA8H GOLGA8J GOLGA8S GOLPH3 GOLT1B GPAT3 GPATCH11 GPC1 GPC4 GPD1L GPNMB GPR176 GPR34 GPRASP1 GPRASP2 GPRASP3 GPRC5B GPRIN3 GPT GPX1 GPX3 GRAMD2B GREB1L GREM1 GRHL1 GRK5 GSDMD GSDME GSPT1 GTF2B GTF2H5 GTF3A GUCY1A1 GUCY1A2 GUCY1B1 GULP1 GXYLT2 GYS2 H1-3 HABP4 HACD4 HADH HAND2 HAUS2 HBA2 HBP1 HCAR1 HCAR2 HCK HCLS1 HDAC7 HDDC2 HDGFL2 HEG1 HEMK1 HEPH HERC5 HERC6 HERPUD1 HES1 HES6 HEY1 HGF HHIP HHIPL1 HIC1 HID1 HIF3A HIPK1 HK3 HLA-B HLA-DMA HLA-DMB HLA-DPA1 HLA-DPB1 HLA-DQA1 HLA-DQB1 HLA-DRA HLA-DRB1 HLA-DRB5 HMCN1 HNMT HNRNPA1 HNRNPAB HOXA10 HOXA11 HOXA5 HOXA9 HOXB3 HOXB4 HOXB5 HOXB6 HOXC10 HOXC6 HOXC8 HOXC9 HOXD3 HOXD8 HPSE2 HR HRH1 HSD17B11 HSD17B6 HSF4 HSPA12A HSPA1A HSPA1B HSPA2 HSPA6 HSPB1 HSPB8 HSPD1 HSPE1 HSPG2 HSPH1 HTATSF1 HVCN1 HYAL1 HYDIN ICA1 ICOSLG ID3 IDE IDH1 IDI1 IER2 IER3 IFFO2 IFI27 IFITM1 IFNGR1 IFNGR2 IGF1 IGF1R IGF2 IGFBP2 IGFBP3 IGFBP6 IKZF1 IL10RA IL15 IL16 IL17RD IL18 IL18R1 IL33 IL4R IL6ST ILRUN INHBB INMT INPP4B INPP5D INPP5F INSIG1 INSYN1 INTS1 INTS6 INTU IQGAP2 IRAG1 IRAK3 IRF1 IRF8 IRX2 IRX5 IRX6 ISL1 ISLR ISYNA1 ITGA1 ITGA3 ITGA4 ITGA9 ITGAL ITGAM ITGAV ITGAX ITGB1 ITGB2 ITGB4 ITGB5 ITGB7 ITGB8 ITIH5 ITLN1 ITPK1 ITPR1 ITPR3 ITPRIPL2 ITSN1 IVD JADE2 JAM2 JAML JDP2 JUN JUNB JUND KANK4 KAT2A KATNAL1 KCMF1 KCNAB2 KCNC4 KCNMA1 KCNN3 KCNQ3 KCNT2 KCP KCTD1 KCTD10 KCTD15 KCTD20 KDR KIAA0040 KIAA0232 KIAA1755 KIF1C KIF21A KIF5B KLB KLF10 KLF4 KLHL13 KLHL15 KLHL25 KLHL30 KLHL4 KLHL5 KLK11 KLK7 KMT2D KPNA1 KPNA4 KRT18 KRT19 KRT8 KSR1 KYNU LACTB LAIR1 LAMA2 LAMA3 LAMA5 LAMB1 LAMB3 LAMC2 LAPTM4A LAPTM5 LASP1 LATS2 LBP LCP1 LCP2 LDHD LDOC1 LEP LEPR LGALS1 LGALS8 LGALS9 LGI2 LGMN LHCGR LHFPL6 LIFR LILRB5 LIMS1 LIMS2 LIN7A LLGL2 LMCD1 LMNA LMO3 LMO7 LNX1 LOXHD1 LOXL2 LOXL4 LPAR1 LPAR6 LPCAT2 LPCAT4 LPGAT1 LPIN3 LRATD2 LRCH2 LRIF1 LRP1B LRP2 LRP5 LRRC1 LRRC40 LRRN3 LRRN4CL LRRTM2 LSAMP LSMEM1 LSP1 LTBP1 LTBP2 LTBP4 LUM LUZP1 LUZP2 LXN LY6E LYVE1 LYZ MAB21L1 MACIR MACROD2 MAF MAFF MAGI1 MALL MAMDC2 MAN1A2 MAN1C1 MAN2A2 MAP10 MAP2 MAP2K1 MAP3K1 MAP3K11 MAP3K12 MAP3K13 MAP3K20 MAP3K8 MAPK10 MAPK12 MAPK6 MARCHF1 MARCHF3 MARCO MARK1 MASP1 MATCAP1 MBD2 MBD6 MBNL3 MCAM MCF2L MCL1 MCTP2 MCUR1 MDGA1 ME1 MECOM MED12 MEDAG MEF2C MEGF6 MEGF9 MEIS1 MEIS2 MEOX2 MERTK MET METTL25 MEX3D MFAP4 MFAP5 MFNG MGLL MGP MICAL1 MICAL2 MIDN MKX MLF1 MLIP MLKL MMP16 MMP17 MMP19 MMP24OS MMRN1 MMRN2 MNDA MOCS1 MOGAT1 MOV10 MPEG1 MPP3 MPZ MRC2 MRPS25 MS4A4A MS4A6A MS4A7 MSI2 MSLN MSMO1 MSR1 MSRB3 MST1 MT1E MTCH2 MTIF3 MTMR11 MTURN MTUS1 MUC16 MX1 MXRA7 MXRA8 MYADM MYCBPAP MYCT1 MYD88 MYEOV MYH10 MYH11 MYH7B MYL12B MYL9 MYLIP MYLK MYO10 MYO15B MYO18A MYO1F MYO5B MYO5C MYOF MYRF NAB2 NABP1 NACC2 NAMPT NANOS1 NAV2 NAV3 NCAM1 NCF2 NCF4 NCKAP1L NCKAP5L NDFIP1 NDFIP2 NDUFV2 NEBL NEGR1 NEK7 NELL2 NEURL1B NFAM1 NFASC NFATC4 NFIL3 NFKB2 NFKBIZ NHS NHSL1 NIBAN2 NIPAL1 NIPAL3 NLGN1 NLGN2 NLGN4X NLRP1 NLRP3 NMT2 NMUR1 NNAT NNMT NOCT NOP53 NOTCH4 NPAS3 NPDC1 NPL NPLOC4 NPNT NPR3 NQO1 NR1D2 NR2F1 NR2F2 NR3C2 NR4A2 NRCAM NRIP1 NRK NRN1 NT5E NTM NTNG1 NTRK2 NUDT7 NUFIP2 NUMA1 NWD2 NXN NXPH3 NYNRIN OAS1 OAS2 OAS3 OBSCN OBSL1 OGFRL1 OGN OLFM2 OLFML1 OLFML2B OLFML3 OLR1 OPLAH OPTN OR51E1 OSCP1 OSGIN1 OSGIN2 OSR1 OSR2 OSTM1 OTULINL P2RX4 P2RX7 P2RY12 P3H2 P4HTM PABPC1L PAG1 PAIP2B PALD1 PALS1 PAM PAMR1 PANK3 PAPLN PAPPA PAPSS1 PAQR7 PARD6B PARM1 PARP12 PARP14 PARP8 PARVG PAX5 PBLD PCDH1 PCDH12 PCDH17 PCDH7 PCDH9 PCED1A PCK1 PCK2 PCLO PCNX2 PCOLCE PCSK5 PCSK6 PDE11A PDE1A PDE1C PDE2A PDE4B PDE4D PDE5A PDE7B PDE8B PDGFB PDGFRA PDGFRB PDGFRL PDK2 PDK3 PDK4 PDPN PDXK PDZD2 PDZD7 PDZD8 PEAR1 PEG3 PEMT PERP PEX2 PEX5L PEX6 PFKM PFN1 PFN2 PGCKA1 PGGHG PGM3 PGM5 PHACTR1 PHGDH PHKA1 PHKG1 PICK1 PIEZO2 PIK3AP1 PIK3CD PIK3CG PIK3R5 PILRA PIM1 PIM3 PISD PITHD1 PKHD1L1 PKNOX2 PLA2G2A PLA2R1 PLAA PLAG1 PLAT PLAU PLCB1 PLCB2 PLCB4 PLD1 PLEC PLEK PLEKHA6 PLEKHA7 PLEKHG5 PLEKHH3 PLOD2 PLPPR4 PLTP PLXDC1 PLXDC2 PLXNA4 PLXNC1 PM20D2 PMEPA1 PMP22 PNMA8B PNPLA3 PNPLA8 PNRC1 PODN PODXL POMP PON3 PPARGC1A PPM1K PPM1L PPP1R13L PPP1R15A PPP1R15B PPP1R16B PPP1R36 PPP1R3B PPP1R3E PPP1R9A PRCD PRDM1 PRDM16 PRELID2 PREX1 PRG4 PRIMA1 PRKAR2A PRKCA PRKCB PRKCH PRKCSH PRKG1 PRODH PROS1 PROX1 PRPS2 PRR12 PRSS23 PRUNE2 PRXL2C PSD3 PSD4 PSMA3 PSMA4 PSMB1 PSMB2 PSMC1 PSMC2 PSMC4 PSMC6 PSMD1 PSMD11 PSMD14 PSMD6 PSMD7 PTAFR PTCH1 PTGDS PTGER3 PTGFRN PTGIS PTGS1 PTK2B PTK7 PTN PTPN11 PTPN18 PTPN21 PTPN6 PTPRB PTPRC PTPRD PTPRE PTPRO PXDC1 PXN PYGB RAB29 RAB2A RAB30 RAB32 RAB33B RAB3IL1 RAB5A RAB6B RAB9A RAD23B RAD51B RAI14 RALA RALGPS2 RAP1B RAP1GAP2 RAP2A RAPGEF3 RAPGEF4 RAPH1 RARRES1 RASA3 RASA4 RASGEF1B RASGRP2 RASGRP3 RASL12 RASSF2 RB1CC1 RBM3 RBP4 RCAN1 RCSD1 REEP1 RELL1 RELN REPS2 RFTN2 RGCC RGL3 RGN RGS1 RGS11 RGS4 RGS5 RGS7BP RHOBTB1 RHOJ RHOQ RIMOC1 RIN3 RIPOR2 RIPOR3 RNASE1 RNASET2 RND1 RND3 RNF14 RNF141 RNF145 RNF175 RNF207 RNF227 ROBO3 ROBO4 RORB RPL10 RPL10A RPL13 RPL13A RPL18 RPL18A RPL21 RPL28 RPL3 RPL36 RPL41 RPL7A RPL8 RPL9 RPLP0 RPLP1 RPS16 RPS19 RPS2 RPS27 RPS27A RPS28 RPS3 RPS3A RPS5 RPS6KL1 RPS8 RPS9 RPSA RRAGC RRAS2 RSAD2 RSPO1 RSPO3 RSU1 RXRG RYR1 RYR2 S100A10 S100A8 S100A9 S1PR3 SAA1 SAA2 SACK1F SALL2 SAMD4A SAMD9 SAMHD1 SAR1A SAR1B SATB2 SBDS SBSPON SC5D SCARA3 SCARA5 SCCPDH SCEL SCN2A SCN4A SCN7A SCN9A SCNN1D SDCBP SDE2 SEC14L1 SEC23A SEC24A SEL1L SEL1L2 SEL1L3 SELENOP SELPLG SEMA3A SEMA3C SEMA3D SEMA3G SEMA4B SEMA4D SEMA4G SEMA5A SEMA6C SEMA6D SENP5 SEPTIN11 SEPTIN4 SERINC1 SERPINA1 SERPINB1 SERPINF1 SERPING1 SERTAD1 SERTM1 SESN2 SETD3 SETD7 SFMBT2 SFXN2 SGCB SGCD SGCG SGK2 SGO2 SH2D3C SH3PXD2A SH3PXD2B SH3TC1 SH3TC2 SHE SHLD2 SHMT1 SHMT2 SHROOM3 SIGLEC1 SIM1 SINHCAF SIPA1 SIPA1L2 SIRAL2 SIX1 SKP2 SLA SLC11A1 SLC14A1 SLC15A3 SLC16A10 SLC16A3 SLC16A4 SLC18B1 SLC1A3 SLC20A1 SLC22A15 SLC22A3 SLC24A3 SLC25A43 SLC25A51 SLC27A2 SLC28A3 SLC2A10 SLC2A12 SLC2A5 SLC31A2 SLC35C1 SLC37A1 SLC37A2 SLC38A1 SLC39A11 SLC39A6 SLC39A8 SLC40A1 SLC43A1 SLC43A3 SLC47A1 SLC4A3 SLC6A6 SLC7A2 SLC7A4 SLC7A7 SLC7A8 SLC8A1 SLC9C1 SLCO2B1 SLCO3A1 SLFN11 SLFN12 SLFN12L SLFN13 SLIT2 SLITRK4 SLPI SMOC2 SMPD3 SMYD2 SNAI2 SNCAIP SNCG SNN SNPH SNTB1 SNTB2 SNX10 SOAT1 SOBP SOCS3 SOCS4 SOD3 SORBS2 SORL1 SOS1 SOX12 SOX9 SPAG17 SPARC SPARCL1 SPATA9 SPEG SPI1 SPOCK2 SPRY2 SPTY2D1 SPX SQLE SQSTM1 SREK1IP1 SRGAP1 SRGAP3 SRGN SRPX2 SSC5D SSTR2 ST3GAL5 ST3GAL6 ST6GAL1 ST8SIA1 STAB1 STARD4 STARD8 STAT3 STAT4 STEAP1 STEAP2 STEEP1 STING1 STK10 STK17A STK17B STK26 STK32A STK38L STMN1 STMN3 STON2 STOX1 STRN3 STS STX11 STXBP1 STXBP6 SUB1 SUCNR1 SULF1 SULF2 SULT1C4 SUMO3 SURF4 SVEP1 SYAP1 SYK SYNC SYNE3 SYNGAP1 SYNGR1 SYNPO2 SYT11 SYT17 SYTL2 TAF13 TAF1C TAGAP TARS1 TBC1D16 TBC1D2 TBC1D23 TBC1D9 TBX15 TBX18 TBX4 TBXAS1 TC2N TCEA3 TCF21 TCF7 TCIRG1 TCN2 TEAD3 TENM4 TESK1 TET3 TFEC TFPI TFPI2 TGFB1 TGFB1I1 TGFB2 TGFBI TGFBR2 TGM1 TGM2 THAP12 THBS2 THEMIS2 THSD4 THSD7A TIAM1 TIE1 TIFA TIMD4 TIMM17A TIMP1 TLCD4 TLE4 TLL1 TLR2 TLR4 TLR5 TLR6 TLR7 TM4SF1 TMCO6 TMED3 TMEM100 TMEM139 TMEM154 TMEM165 TMEM167A TMEM169 TMEM170B TMEM176A TMEM176B TMEM200B TMEM204 TMEM273 TMEM37 TMEM43 TMEM47 TMEM64 TMEM79 TMEM94 TMEM98 TMOD2 TMPO TMSB10 TNC TNF TNFAIP6 TNFAIP8 TNFRSF12A TNFRSF14 TNFRSF1B TNFSF10 TNFSF13 TNFSF13B TNFSF14 TNIK TNIP1 TNMD TNPO1 TNS2 TNS3 TNXB TOB1 TOMM70 TPBG TPCN1 TPD52L1 TPGS2 TPM1 TPP1 TPRG1 TPST2 TRAF5 TRANK1 TRAP1 TRDN TREM1 TRIB1 TRIB2 TRIM2 TRIM22 TRIM6 TRIM8 TRMT9B TRPC1 TRPM3 TRPV2 TRRAP TSC22D3 TSHZ2 TSKU TSLIG3A TSPAN18 TSPOAP1 TSTD1 TTC1 TTN TUBA1C TUBB2A TUBB2B TUBB4B TWF1 TWIST1 TWIST2 TXN TYROBP UAP1 UBA7 UBE2A UBE2D4 UBE2G1 UBE2L6 UBE3C UBL3 UBXN11 UBXN2A UCHL1 UCP2 UEVLD UFM1 UGP2 UHMK1 UNC13D UNC45A UNC5B UNC5C UPK3B UQCRH USHBP1 USP11 USP24 USP38 UST VAMP8 VAV1 VAV3 VCL VEGFC VGLL3 VIPR2 VLDLR VSIG4 VWF WASF3 WBP2NL WDFY4 WDPCP WDR17 WDR27 WDR6 WDR86 WEE1 WIPI1 WNT2B WNT5A WT1 WTAP XAF1 YAP1 YPEL5 ZBTB16 ZCCHC24 ZDHHC13 ZDHHC14 ZDHHC2 ZFAND2A ZFP36 ZFR ZNF124 ZNF160 ZNF219 ZNF276 ZNF300 ZNF334 ZNF415 ZNF423 ZNF496 ZNF503 ZNF540 ZNF541 ZNF577 ZNF630 ZNF652 ZNF660 ZNF681 ZNF740 ZNF90

Column: 41598_2019_45777_MOESM4_ESM.xlsx-SA_VA_Whole_RNA_Seq-Unnamed_3
Caption: 1,582 down and 1,361 up in matched SA compared with VA (Supplementary Tables S2, **S3**)  Supplementary_Table S3
Genes (2000): A2M AAMDC ABAT ABCA10 ABCA5 ABCA6 ABCA8 ABCA9 ABCB1 ABCC5 ABCC9 ABCD2 ABCD4 ABHD4 ABI2 ABLIM3 ABTB1 ACE ACO1 ACO2 ACOT11 ACOT13 ACOX1 ACSF2 ACSL4 ACSL5 ACSS1 ACVRL1 ADA2 ADAM12 ADAM19 ADAM33 ADAMTS16 ADAMTS2 ADAMTSL3 ADAMTSL4 ADAP2 ADCY1 ADCY2 ADCY3 ADCYAP1R1 ADD3 ADGRB3 ADGRD1 ADGRG2 ADGRG6 ADGRL1 ADGRL3 ADK ADRA2A AEBP1 AFAP1L2 AFF2 AFF3 AGA AGFG1 AGPAT4 AGPS AGRN AGT AHCYL2 AHNAK2 AIF1 AIG1 AK4 AKAP1 AKAP6 AKIRIN1 AKR1C1 AKR1C2 AKR1C3 AKT3 ALAD ALAS1 ALDH1A1 ALDH1A2 ALDH1L1 ALDH3A2 ALDH9A1 ALDOC ALK ALOX15 ALOX5 ALOX5AP ALPK3 ALX1 AMOT AMOTL2 AMT ANGPT1 ANGPTL2 ANGPTL4 ANGPTL7 ANGPTL8 ANK2 ANKRD13B ANKRD24 ANKRD29 ANKRD30A ANKRD40 ANKS1A ANKZF1 ANO1 ANOS1 ANTXR1 ANXA1 ANXA11 ANXA2 ANXA2R ANXA3 ANXA5 ANXA7 AOAH AOX1 AP1G2 APCDD1 APLNR APOB APOBEC3C APOD APOL1 APOL3 APP AQP1 AQP9 AR ARAP1 ARAP2 ARAP3 ARF4 ARFGEF3 ARHGAP11B ARHGAP15 ARHGAP18 ARHGAP20 ARHGAP21 ARHGAP24 ARHGAP25 ARHGAP30 ARHGAP32 ARHGAP4 ARHGAP44 ARHGAP45 ARHGAP6 ARHGDIB ARHGDIG ARHGEF1 ARHGEF25 ARHGEF4 ARL2BP ARL5B ARMC9 ARMCX4 ARNT2 ARPP19 ARRB2 ARRDC2 ARRDC4 ASAH1 ASAP3 ASPH ASPN ASPNAT ATF3 ATG16L2 ATL3 ATN1 ATOH8 ATP10A ATP10D ATP11A ATP13A3 ATP1A1 ATP1B1 ATP2B1 ATP2B4 ATP5MC2 ATP7B ATP8A1 ATP8B2 ATP8B4 ATR ATRNL1 ATXN2L AXIN2 AZGP1 B3GALNT1 B3GNT9 B4GALT2 B4GALT5 BAALC BAIAP2 BANK1 BAZ2B BBOX1 BCAM BCAP29 BCAR3 BCAT1 BCHE BCL2 BCL7B BDH1 BGN BHLHE40 BHMT2 BICC1 BICDL1 BIN2 BLM BMF BMP2 BMPER BNC1 BNIP3L BOC BPHL BPNT2 BRD2 BST2 BTD BTF3L4 BTK BTN3A1 BTN3A2 BTNL9 BZW2 C11orf24 C14orf39 C18orf54 C1QA C1QB C1QC C1R C1orf162 C1orf21 C1orf226 C2 C2CD5 C2orf69 C3 C3AR1 C3orf52 C5AR1 C6 C6orf120 C7 CA3 CACNA1C CAD CADPS2 CALB2 CALHM2 CALHM5 CALM1 CALML4 CALU CAND2 CAP2 CAPZA2 CARD10 CARNS1 CARS1 CASP10 CASP3 CASQ2 CAST CATSPER2 CAV1 CAV2 CBS CBX7 CCBE1 CCDC102B CCDC107 CCDC141 CCDC170 CCDC3 CCDC57 CCDC69 CCDC71L CCDC85C CCDC88B CCL21 CCL28 CCL3 CCL4 CCL4L2 CCN1 CCN5 CCNB1IP1 CCND1 CCND2 CCND3 CCPG1 CCR1 CD109 CD14 CD163 CD163L1 CD200R1 CD209 CD28 CD320 CD33 CD34 CD38 CD4 CD46 CD53 CD74 CD84 CD86 CDC14A CDC14B CDC27 CDC42 CDC42EP3 CDC42EP4 CDC50B CDCA7L CDH11 CDH13 CDH23 CDK10 CDK5RAP3 CDKN1A CDKN2B CDKN2C CDV3 CDYL2 CEACAM1 CEBPB CEBPD CEBPG CELSR2 CEMIP2 CERT1 CES1 CFAP69 CFH CFI CGN CGNL1 CHCHD10 CHD1 CHD3 CHI3L1 CHI3L2 CHIC1 CHL1 CHMP1B CHMP2B CHMP3 CHODL CHRDL1 CHST15 CHUK CHURC1 CIBAR1 CIDEA CIITA CISH CKMT2 CLCA2 CLDN1 CLDN15 CLEC10A CLEC7A CLIC5 CLIP1 CLIP2 CLMP CLPTM1L CLSTN1 CLSTN2 CLSTN3 CLU CMKLR1 CMTM6 CMYA5 CNN3 CNR1 CNTN4 CNTNAP1 CNTRL COL14A1 COL15A1 COL1A1 COL1A2 COL21A1 COL24A1 COL27A1 COL3A1 COL4A5 COL5A2 COL6A6 COL8A1 COLEC12 COPB2 COPRS CORO1A CORO1C COTL1 COX4I1 CPA4 CPM CPNE2 CPSF1 CPT1A CPVL CPXM1 CPXM2 CR1 CRB2 CREB3L2 CREB5 CRIM1 CRISPLD2 CRK CRY2 CRYAB CSF1R CSF2RB CSF3R CSGALNACT1 CSRNP3 CSRP1 CSTA CSTB CTIF CTNNAL1 CTSC CTSH CTSS CUL9 CXADR CXCL12 CXCL16 CXCL3 CXCR4 CXXC4 CYB5R3 CYBB CYFIP2 CYGB CYP1B1 CYP27A1 CYRIB CYSTM1 CYTH4 CYTIP CYYR1 D2HGDH DAAM1 DAB2IP DACH1 DAPK1 DCHS1 DCN DCUN1D1 DCUN1D3 DCUN1D5 DDI2 DDIT4 DDO DDR2 DDX11 DDX60 DDX60L DEFB132 DEGS1 DENND11 DENND2A DENND2B DENND4B DEPTOR DGKA DGKH DGKI DHCR24 DHDDS DIAPH1 DIP2A DIPK2B DIS3 DISC1 DISP1 DIXDC1 DKK2 DLAT DLG3 DLG4 DLL1 DLL4 DMD DMGDH DMRT2 DMRT3 DMTN DNAH1 DNAH9 DNAJA1 DNAJA2 DNAJB9 DNAJC15 DNHD1 DNM1 DNMT1 DOCK10 DOCK2 DOCK4 DOCK5 DOCK7 DOCK9 DOK2 DOK4 DOK5 DPH3 DPP4 DPY19L2 DPYSL3 DRAM1 DSC3 DSP DST DTX3 DUSP14 DUSP22 DUSP3 DUSP4 DUSP6 DYNLL1 DYNLL2 DYNLT3 DYSF DZIP1 DZIP1L EBF2 EBF3 ECM2 ECSCR EDA EDIL3 EEA1 EEF1D EEF2K EFEMP1 EFHC1 EFHD1 EFNA1 EFS EGFL7 EHBP1 EHBP1L1 EIF2S1 EIF2S2 EIF4A1 ELAPOR2 ELF4 ELMO1 ELN ELOC ELOVL1 ELOVL5 ELOVL6 EMB EMCN EMILIN2 EML5 EMP2 EMP3 ENC1 ENG ENGASE ENOX1 ENPEP ENPP1 ENPP2 ENTPD1 EOGT EPB41L1 EPB41L3 EPB41L4B EPCIP EPDR1 EPHA2 EPHA3 EPHB2 EPHB4 EPOR EPS8L2 EPSTI1 ERBB4 ERI1 ESR2 ETF1 ETV1 ETV5 EVI2B EXOC5 EYA2 EZR F13A1 FABP5 FADS3 FAIM FAM110C FAM111A FAM114A1 FAM13C FAM171B FAM177A1 FAM193B FAM20A FAM217B FAM53C FAS FAT1 FAT2 FAT3 FAU FBLN1 FBLN2 FBXO32 FBXW7 FCER1G FCGR2A FCGR2B FCGR2C FCGR3A FCGRT FCHSD1 FCHSD2 FERMT3 FES FFAR2 FGD2 FGD5 FGF13 FGF2 FGF9 FGFR1 FGL2 FHL1 FHL5 FHOD1 FILIP1 FILIP1L FKBP10 FKBP14 FKBP4 FLI1 FLNC FLRT3 FLT1 FLT4 FMN1 FMNL3 FMOD FN1 FOLR2 FOS FOSB FOSL2 FOXN2 FPR3 FRAS1 FREM1 FRMD4B FRRS1 FSCN1 FSTL3 FUCA1 FXYD5 FXYD6 FYB1 FZD3 FZD7 GADD45A GALNT1 GALNT13 GALNT18 GAN GARNL3 GAS6 GAS7 GASK1B GATA2 GBE1 GBGT1 GBP3 GBP4 GCC1 GCLM GCNT1 GDE1 GFPT2 GFRA1 GGH GGT5 GGTA1 GIMAP1 GIMAP2 GIMAP4 GIMAP5 GIMAP6 GIMAP7 GIMAP8 GIPC1 GIPC2 GJA1 GJC1 GLI3 GLIPR1 GLIPR2 GLIS3 GLRX GLYAT GLYCTK GMFB GMFG GMIP GNAL GNG12 GNG2 GNL3 GNS GOLGA5 GOLGA8H GOLGA8J GOLGA8S GOLPH3 GOLT1B GPATCH11 GPC1 GPC4 GPD1L GPNMB GPR176 GPR34 GPRASP1 GPRASP2 GPRASP3 GPRC5B GPRIN3 GPT GPX1 GPX3 GRAMD2B GREB1L GREM1 GRHL1 GRK5 GSDMD GSDME GSPT1 GTF2B GTF2H5 GTF3A GUCY1A1 GUCY1A2 GUCY1B1 GULP1 GXYLT2 GYS2 H1-3 HABP4 HACD4 HADH HAND2 HAUS2 HBA2 HBP1 HCAR1 HCAR2 HCK HCLS1 HDAC7 HDDC2 HDGFL2 HEG1 HEMK1 HEPH HERC5 HERC6 HERPUD1 HES1 HES6 HEY1 HGF HHIP HHIPL1 HIC1 HID1 HIF3A HIPK1 HK3 HLA-B HLA-DMA HLA-DMB HLA-DPA1 HLA-DPB1 HLA-DQA1 HLA-DQB1 HLA-DRA HLA-DRB1 HLA-DRB5 HMCN1 HNMT HNRNPA1 HNRNPAB HOXA10 HOXA11 HOXA5 HOXA9 HOXB3 HOXB4 HOXB5 HOXB6 HOXC10 HOXC6 HOXC8 HOXC9 HOXD3 HOXD8 HPSE2 HR HRH1 HSD17B11 HSD17B6 HSF4 HSPA12A HSPA1A HSPA1B HSPA2 HSPA6 HSPB1 HSPB8 HSPD1 HSPE1 HSPG2 HSPH1 HTATSF1 HVCN1 HYAL1 HYDIN ICA1 ICOSLG ID3 IDE IDH1 IDI1 IER2 IER3 IFFO2 IFI27 IFITM1 IFNGR1 IFNGR2 IGF1 IGF1R IGF2 IGFBP2 IGFBP3 IGFBP6 IKZF1 IL10RA IL15 IL16 IL17RD IL18 IL18R1 IL33 IL4R IL6ST ILRUN INHBB INMT INPP4B INPP5D INPP5F INSIG1 INSYN1 INTS1 INTS6 INTU IQGAP2 IRAG1 IRAK3 IRF1 IRF8 IRX2 IRX5 IRX6 ISL1 ISLR ISYNA1 ITGA1 ITGA3 ITGA4 ITGA9 ITGAL ITGAM ITGAV ITGAX ITGB1 ITGB2 ITGB4 ITGB5 ITGB7 ITGB8 ITIH5 ITLN1 ITPK1 ITPR1 ITPR3 ITPRIPL2 ITSN1 IVD JADE2 JAM2 JAML JDP2 JUN JUNB JUND KANK4 KAT2A KATNAL1 KCMF1 KCNAB2 KCNC4 KCNMA1 KCNN3 KCNQ3 KCNT2 KCP KCTD1 KCTD10 KCTD15 KCTD20 KDR KIAA0040 KIAA0232 KIAA1755 KIF1C KIF21A KIF5B KLB KLF10 KLF4 KLHL13 KLHL15 KLHL23 KLHL25 KLHL30 KLHL4 KLHL5 KLK11 KLK7 KMT2D KPNA1 KPNA4 KRT18 KRT19 KRT8 KSR1 KYNU LACTB LAIR1 LAMA2 LAMA3 LAMA5 LAMB1 LAMB3 LAMC2 LAPTM4A LAPTM5 LASP1 LATS2 LBP LCP1 LCP2 LDHD LDOC1 LEP LEPR LGALS1 LGALS8 LGALS9 LGI2 LGMN LHCGR LHFPL6 LIFR LILRB5 LIMS1 LIMS2 LIN7A LLGL2 LMCD1 LMNA LMO3 LMO7 LNX1 LOXHD1 LOXL2 LOXL4 LPAR1 LPAR6 LPCAT2 LPCAT4 LPGAT1 LPIN3 LRATD2 LRCH2 LRIF1 LRP1B LRP2 LRP5 LRRC1 LRRC40 LRRN3 LRRN4CL LRRTM2 LSAMP LSMEM1 LSP1 LTBP1 LTBP2 LTBP4 LUM LUZP1 LUZP2 LXN LY6E LYVE1 LYZ MAB21L1 MACF1 MACIR MACROD2 MAF MAFF MAGI1 MALL MAMDC2 MAN1A2 MAN1C1 MAN2A2 MAP10 MAP2 MAP2K1 MAP3K1 MAP3K11 MAP3K12 MAP3K13 MAP3K20 MAP3K8 MAPK10 MAPK12 MAPK6 MARCHF1 MARCHF3 MARCO MARK1 MASP1 MATCAP1 MBD2 MBD6 MBNL3 MCAM MCF2L MCL1 MCTP2 MCUR1 MDGA1 ME1 MECOM MED12 MEDAG MEF2C MEGF6 MEGF9 MEIS1 MEIS2 MEOX2 MERTK MET METTL25 MEX3D MFAP4 MFAP5 MFNG MGLL MGP MICAL1 MICAL2 MIDN MKX MLF1 MLIP MLKL MLLT6 MMP16 MMP17 MMP19 MMP24OS MMRN1 MMRN2 MNDA MOCS1 MOGAT1 MOV10 MPEG1 MPP3 MPZ MRC1 MRC2 MRPS25 MS4A4A MS4A6A MS4A7 MSI2 MSLN MSMO1 MSR1 MSRB3 MST1 MT-ATP6 MT-CO1 MT-CYB MT-ND1 MT-ND2 MT-ND4 MT-ND4L MT-ND6 MT1E MTCH2 MTIF3 MTMR11 MTURN MTUS1 MUC16 MX1 MXRA7 MXRA8 MYADM MYCBPAP MYCT1 MYD88 MYEOV MYH10 MYH11 MYH7B MYL12B MYL9 MYLIP MYLK MYO10 MYO15B MYO18A MYO1F MYO5B MYO5C MYOF MYRF NAB2 NABP1 NACC2 NAMPT NANOS1 NAV2 NAV3 NCAM1 NCF2 NCF4 NCKAP1L NCKAP5L NDFIP1 NDFIP2 NDUFV2 NEBL NEGR1 NEK7 NELL2 NEURL1B NFAM1 NFASC NFATC4 NFIL3 NFKB2 NFKBIZ NHS NHSL1 NIBAN2 NIPAL1 NIPAL3 NLGN1 NLGN2 NLGN4X NLRP1 NLRP3 NMT2 NMUR1 NNAT NNMT NOCT NOP53 NOTCH4 NPAS3 NPDC1 NPL NPLOC4 NPNT NPR3 NQO1 NR1D2 NR2F1 NR2F2 NR3C2 NR4A2 NRCAM NRIP1 NRK NRN1 NT5E NTM NTNG1 NTRK2 NUDT7 NUFIP2 NUMA1 NWD2 NXN NXPH3 NYNRIN OAS1 OAS2 OAS3 OBSCN OBSL1 OGFRL1 OGN OLFM2 OLFML1 OLFML2B OLFML3 OLR1 OPLAH OPTN OR51E1 OSCP1 OSGIN1 OSGIN2 OSR1 OSR2 OSTM1 OTUD7B OTULINL P2RX4 P2RX7 P2RY12 P3H2 P4HTM PABPC1L PAG1 PAIP2B PALD1 PALS1 PAM PAMR1 PANK3 PAPLN PAPPA PAPSS1 PAQR7 PARD6B PARM1 PARP12 PARP14 PARP8 PARVG PAX5 PBLD PCDH1 PCDH12 PCDH17 PCDH7 PCDH9 PCED1A PCK1 PCK2 PCLO PCNX2 PCOLCE PCSK5 PCSK6 PDE11A PDE1A PDE1C PDE2A PDE4B PDE4D PDE5A PDE7B PDE8B PDGFB PDGFRA PDGFRB PDGFRL PDK2 PDK3 PDK4 PDPN PDXK PDZD2 PDZD7 PDZD8 PEAR1 PEG3 PEMT PERP PEX2 PEX5L PEX6 PFKM PFN1 PFN2 PGCKA1 PGGHG PGM3 PGM5 PHACTR1 PHGDH PHKA1 PHKG1 PICK1 PIEZO2 PIK3AP1 PIK3CD PIK3CG PIK3R5 PILRA PIM1 PIM3 PISD PITHD1 PKHD1L1 PKNOX2 PLA2G2A PLA2R1 PLAA PLAG1 PLAT PLAU PLCB1 PLCB2 PLCB4 PLD1 PLEC PLEK PLEKHA6 PLEKHA7 PLEKHG5 PLEKHH3 PLOD2 PLPPR4 PLTP PLXDC1 PLXDC2 PLXNA4 PLXNC1 PM20D2 PMEPA1 PMP22 PNMA8B PNPLA3 PNPLA8 PNRC1 PODN PODXL POMP PON3 PPARGC1A PPM1K PPM1L PPP1R13L PPP1R15A PPP1R15B PPP1R16B PPP1R36 PPP1R3B PPP1R3E PPP1R9A PRAG1 PRCD PRDM1 PRDM16 PRELID2 PREX1 PRG4 PRIMA1 PRKAR2A PRKCA PRKCB PRKCH PRKCSH PRKG1 PRODH PROS1 PROX1 PRPS2 PRR12 PRSS23 PRUNE2 PRXL2C PSD3 PSD4 PSMA3 PSMA4 PSMB1 PSMB2 PSMB3 PSMC1 PSMC2 PSMC4 PSMC6 PSMD1 PSMD11 PSMD14 PSMD6 PSMD7 PTAFR PTCH1 PTGDS PTGER3 PTGFRN PTGIS PTGS1 PTK2B PTK7 PTN PTPN11 PTPN18 PTPN21 PTPN6 PTPRB PTPRC PTPRD PTPRE PTPRO PXDC1 PXN PYGB RAB29 RAB2A RAB30 RAB32 RAB33B RAB3IL1 RAB5A RAB6B RAB9A RAD23B RAD51B RAI14 RALA RALGPS2 RAP1B RAP1GAP2 RAP2A RAPGEF3 RAPGEF4 RAPH1 RARRES1 RASA3 RASA4 RASGEF1B RASGRP2 RASGRP3 RASL12 RASSF2 RB1CC1 RBM3 RBP4 RCAN1 RCSD1 REEP1 RELL1 RELN REPS2 RFTN2 RGCC RGL3 RGN RGS1 RGS11 RGS4 RGS5 RGS7BP RHOBTB1 RHOJ RHOQ RIMOC1 RIN3 RIPOR2 RIPOR3 RNASE1 RNASET2 RND1 RND3 RNF14 RNF141 RNF145 RNF175 RNF207 ROBO3 ROBO4 RORB RPL10 RPL10A RPL13 RPL13A RPL18 RPL18A RPL21 RPL28 RPL3 RPL36 RPL41 RPL7A RPL8 RPL9 RPLP0 RPLP1 RPS16 RPS19 RPS2 RPS27 RPS27A RPS28 RPS3 RPS3A RPS5 RPS6KL1 RPS8 RPS9 RPSA RRAGC RRAS2 RSAD2 RSPO1 RSPO3 RSU1 RXRG RYR1 RYR2 S100A10 S100A8 S100A9 S1PR3 SAA1 SAA2 SACK1F SALL2 SAMD4A SAMD9 SAMHD1 SAR1A SAR1B SATB2 SBDS SBSPON SC5D SCARA3 SCARA5 SCCPDH SCEL SCN2A SCN4A SCN7A SCN9A SCNN1D SDCBP SDE2 SEC14L1 SEC22B SEC23A SEC24A SEL1L SEL1L2 SEL1L3 SELENOP SELPLG SEMA3A SEMA3C SEMA3D SEMA3G SEMA4B SEMA4D SEMA4G SEMA5A SEMA6C SEMA6D SENP5 SEPTIN11 SEPTIN4 SERINC1 SERPINA1 SERPINB1 SERPINF1 SERPING1 SERTAD1 SERTM1 SESN2 SETD3 SETD7 SFMBT2 SFXN2 SGCB SGCD SGCG SGK2 SGO2 SH2D3C SH3PXD2A SH3PXD2B SH3TC1 SH3TC2 SHE SHLD2 SHMT1 SHMT2 SHROOM3 SIGLEC1 SIM1 SINHCAF SIPA1 SIPA1L2 SIRAL2 SIX1 SKP2 SLA SLC11A1 SLC14A1 SLC15A3 SLC16A10 SLC16A3 SLC16A4 SLC18B1 SLC1A3 SLC20A1 SLC22A15 SLC22A3 SLC24A3 SLC25A43 SLC25A51 SLC27A2 SLC28A3 SLC2A10 SLC2A12 SLC2A5 SLC31A2 SLC35C1 SLC37A1 SLC37A2 SLC38A1 SLC39A11 SLC39A6 SLC39A8 SLC40A1 SLC43A1 SLC43A3 SLC47A1 SLC4A3 SLC6A6 SLC7A2 SLC7A4 SLC7A7 SLC7A8 SLC8A1 SLC9C1 SLCO2B1 SLCO3A1 SLFN11 SLFN12 SLFN12L SLFN13 SLIT2 SLITRK4 SLPI SMOC2 SMPD3 SMYD2 SNAI2 SNCAIP SNCG SNN SNPH SNTB1 SNTB2 SNX10 SOAT1 SOBP SOCS3 SOCS4 SOD2 SOD3 SORBS2 SORL1 SOS1 SOX12 SOX9 SPAG17 SPARC SPARCL1 SPATA9 SPEG SPI1 SPOCK2 SPRY2 SPTY2D1 SPX SQLE SQSTM1 SREK1IP1 SRGAP1 SRGAP2 SRGAP3 SRGN SRPX2 SSC5D SSTR2 ST3GAL5 ST3GAL6 ST6GAL1 ST8SIA1 STAB1 STARD4 STARD8 STAT3 STAT4 STEAP1 STEAP2 STEEP1 STING1 STK10 STK17A STK17B STK26 STK32A STK38L STMN1 STMN3 STON2 STOX1 STRN3 STS STX11 STXBP1 STXBP6 SUB1 SUCNR1 SULF1 SULF2 SULT1C4 SUMO3 SURF4 SVEP1 SYAP1 SYK SYNC SYNE3 SYNGAP1 SYNGR1 SYNPO2 SYT11 SYT17 SYTL2 TAF13 TAF1C TAGAP TARS1 TBC1D16 TBC1D2 TBC1D23 TBC1D9 TBX15 TBX18 TBX4 TBXAS1 TC2N TCEA3 TCF21 TCF7 TCIRG1 TCN2 TEAD3 TENM4 TESK1 TET3 TFEC TFPI TFPI2 TGFB1 TGFB1I1 TGFB2 TGFBI TGFBR2 TGM1 TGM2 THAP12 THBS2 THEMIS2 THSD4 THSD7A TIAM1 TIE1 TIFA TIMD4 TIMM17A TIMP1 TLCD4 TLE4 TLL1 TLR2 TLR4 TLR5 TLR6 TLR7 TM4SF1 TMCO6 TMED3 TMEM100 TMEM139 TMEM154 TMEM165 TMEM167A TMEM169 TMEM170B TMEM176A TMEM176B TMEM200B TMEM204 TMEM273 TMEM37 TMEM43 TMEM47 TMEM64 TMEM79 TMEM94 TMEM98 TMOD2 TMPO TMSB10 TNC TNF TNFAIP6 TNFAIP8 TNFRSF12A TNFRSF14 TNFRSF1B TNFSF10 TNFSF13 TNFSF13B TNFSF14 TNIK TNIP1 TNMD TNPO1 TNS2 TNS3 TNXB TOB1 TOMM70 TPBG TPCN1 TPD52L1 TPGS2 TPM1 TPP1 TPRG1 TPST2 TRAF5 TRANK1 TRAP1 TRDN TREM1 TRIB1 TRIB2 TRIM2 TRIM22 TRIM6 TRIM8 TRMT9B TRPC1 TRPM3 TRPV2 TRRAP TSC22D3 TSHZ2 TSKU TSLIG3A TSPAN18 TSPOAP1 TSTD1 TTC1 TTN TUBA1C TUBB2A TUBB2B TUBB4B TWF1 TWIST1 TWIST2 TXN TYROBP UAP1 UBA7 UBE2A UBE2D4 UBE2G1 UBE2L6 UBE3C UBL3 UBXN11 UBXN2A UCHL1 UCP2 UEVLD UFM1 UGP2 UHMK1 UNC13D UNC45A UNC5B UNC5C UPK3B UQCRH USHBP1 USP11 USP24 USP38 UST VAMP8 VAV1 VAV3 VCL VEGFC VGLL3 VIPR2 VLDLR VSIG4 VWF WASF3 WBP2NL WDFY4 WDPCP WDR17 WDR27 WDR6 WDR86 WEE1 WIPI1 WNT2B WNT5A WT1 WTAP XAF1 YAP1 YPEL5 ZBTB16 ZCCHC24 ZDHHC13 ZDHHC14 ZDHHC2 ZFAND2A ZFP36 ZFR ZNF124 ZNF160 ZNF219 ZNF276 ZNF300 ZNF334 ZNF415 ZNF423 ZNF496 ZNF503 ZNF540 ZNF541 ZNF577 ZNF630 ZNF652 ZNF660 ZNF681 ZNF740 ZNF90
